Paper: PMC7252678
Gene lists read by software from the paper's tables and supplementary files (Rummagene). Names were converted to human gene symbols, whatever the organism studied; row order is not kept.

Column: ppat.1008502.s008.xlsx-Supplementary_table_1-Symbol
Caption: gene expression occurred in B cells, there were 11 common genes between two groups (**S1 Table**)  Differentially expressed genes that are common to B cells and non-B cells.Genes significantly differentially expressed in B cells were compared to genes significantly differentially expressed in non-B cells. The table shows the genes that are shared by these two lists.(XLSX)  Click here for additional data file
Genes (10): EIPR1, GAS2L1, GGT5, HMCN1, RAMP2, SERINC2, SERPINA1, SLC6A1, TARS3, UHRF1

Column: ppat.1008502.s009.xlsx-LeadingEdgeGenesListfinal-Symbol
Caption: region, histone exchange, and kinetochore were enriched in pBLV-WT-infected B cells (S3 Fig and **S2 Table**)  Leading genes of upregulated pathways in B cells of pBLV-WT infected sheep as compared to pBLV-ΔmiRNA.Genes driving the enrichment score (Fig 3B) were identified by leading edge (LE) analysis on enriched gene sets with family wise-error rate <0.001 using the GSEA software. The list of the genes has been ordered according to log2 fold change.(XLSX)  Click here for additional data file
Genes (101): AURKB, BIRC5, BRCA1, BRCA2, BUB1, BUB1B, CBX5, CDC20, CDCA2, CDCA8, CENPF, CENPL, CENPM, CENPN, CENPP, CENPT, CENPW, CEP55, CEP57L1, CEP85, CIAO1, CKAP5, CLASP1, CTCF, DCTN5, DLGAP5, DNMT1, DYNLT3, ESCO1, ESCO2, ESPL1, FANCD2, FBXW7, HELLS, HJURP, INO80, KASH5, KIF14, KIF18A, KIF18B, KIF22, KIF23, KIF2A, KIF2C, KIF4A, KIFC1, KNTC1, KPNB1, MAD2L1, MCMBP, MIS18BP1, NAA50, NCAPG, NCAPH, NDC80, NDE1, NEK2, NEK3, NEK9, NSL1, NUF2, NUP160, NUP43, NUSAP1, PDS5A, PDS5B, PHB2, PHF13, PIBF1, POGZ, PPP1R12A, PRC1, RAB11A, RACGAP1, RAD21, RAD51C, RB1, RCC1, RCC2, RECQL5, RUVBL1, SIN3A, SKA1, SKA2, SMC1A, SMC2, SMC3, SMC4, SPC24, SPC25, SPTY2D1, SRPK1, STAG2, TAOK1, TLK2, TOP2A, TTK, XPO1, ZNF207, ZWILCH, ZWINT
